Paper: PMC4931668
Gene lists read by software from the paper's tables and supplementary files (Rummagene). Names were converted to human gene symbols, whatever the organism studied; row order is not kept.

Column: cells-05-00019.nxml--Gene
Caption: treatment; p = 0.0052 and CDC25A (1.24-fold downregulation after losartan treatment; p = 0.0008, **Table 3**)  Significantly regulated genes in WG-59 after losartan-treatment compared to untreated cells. −, downregulation; +, upregulation1 µM Losartan vs. ControlACVR2BAMBIBMP4BMPERCDC25ACST3ENGFSTGDF5JUNPLAUSMAD3SOX4STAT1TGFB1TGFBITGFBR1HPRT1
Genes (18): ACVR2A BAMBI BMP4 BMPER CDC25A CST3 ENG FST GDF5 HPRT1 JUN PLAU SMAD3 SOX4 STAT1 TGFB1 TGFBI TGFBR1
